Source: Rummagene, which extracts columns of genes from supplementary tables. Genes are given as human symbols even where the study used another organism, and not in the table's order.

Genes (27): TRPV2 TRPM3 TRPV3 TRPV6 TRPA1 MCOLN2 TRPC7 TRPC3 TRPM5 TRPV5 TRPM6 TRPC4 PKD2 MCOLN3 TRPV1 TRPM2 TRPV4 PKD2L1 TRPC1 TRPM8 TRPC5 TRPC6 TRPM1 TRPM7 PKD2L2 MCOLN1 TRPM4
Column: gb-2011-12-3-218.nxml--Channel_subunit
Caption: are expressed in almost every cell type in both excitable and non-excitable tissues (Table **2**)  Expression and function of human and mouse TRP channelsTRPC subfamilyTRPC1TRPC2TRPC3TRPC4TRPC5TRPC6TRPC7TRPV subfamilyTRPV1TRPV2TRPV3TRPV4TRPV5TRPV6TRPM subfamilyTRPM1TRPM2TRPM3TRPM4TRPM5TRPM6TRPM7TRPM8TRPA1 subfamilyTRPA1TRPML subfamilyTRPML1TRPML2TRPML3TRPP subfamilyTRPP2TRPP3TRPP5

Paper: PMC3129667
